Gene lists read by software from the paper's tables and supplementary files (Rummagene). Names were converted to human gene symbols, whatever the organism studied; row order is not kept.

Genes (24): TAF1, BBS10, MYT1L, GDAP1, ARID1B, ZC4H2, PPM1D, SOX9, FRAS1, SMARCA4, NIPBL, GNA11, CHD7, MID1, DYNC1H1, HAAO, GLI3, ALDH1A2, GDF6, DDR2, EDN1, TTF2, MTMR2, KMT2A
Column: v319.xml-Table_3-Gene

Paper: PMC10330877
